Gene lists read by software from the paper's tables and supplementary files (Rummagene). Names were converted to human gene symbols, whatever the organism studied; row order is not kept.

Genes (21): FLOT1, CPPED1, EREG, IGF1R, DPP4, UBE2D1, HOXC6, HMGA1, SNAI1, RAF1, FOXM1, CANT1, DDX21, CKAP2L, IGF2, TRIM59, ETV1, ZEB1, CDKN2A, PDGFRB, CDC27
Column: mmr-31-03-13441.nxml-Table_I-Downstream_RNA_target

Genes (6): ERBB2, MYC, ATP7A, SLC7A11, ABCB1, HMGCS1
Column: mmr-31-03-13441.nxml-Table_II-Target

Paper: PMC11795254
